Gene lists read by software from the paper's tables and supplementary files (Rummagene). Names were converted to human gene symbols, whatever the organism studied; row order is not kept.

Genes (14): AFTPH, CAAP1, CAT, DNAJB6, F13A1, HYDIN, LRRFIP1, PPP3R1, SCRN1, SLC12A2, STAM2, TNFRSF21, TULP4, ZNF638
Column: animals-12-00694.nxml--Host_Gene
Caption: genome of goat (assembly ARS1:102, https://www.ncbi.nlm.nih.gov/genome/?term=goat), accessed on 27 April 2021. As shown in **Table 2**  Genomic location information of the 15 analyzed m6A-circRNAs with their host genes aSCRN1ZNF638AFTPHDNAJB6TULP4F13A1HYDINPPP3R1SLC12A2TNFRSF21LOC102188506LRRFIP1CATCAAP1STAM2

Paper: PMC8944478
